Paper: PMC11026212
Gene lists read by software from the paper's tables and supplementary files (Rummagene). Names were converted to human gene symbols, whatever the organism studied; row order is not kept.

Column: 467_2023_Article_6046.nxml-Table_1-Gene
Genes (58): CD2AP, SLC35F1, KANK4, LAGE3, GATA3, ARHGAP24, ALG1, ITGA3, COQ6, PAX2, MXRA5, APOL1, CDK20, ITGB4, TPRKB, NUP85, TTC21B, PTPRO, PODXL, PMM2, AVIL, E2F3, DHTKD1, MYH9, COG1, GAPVD1, NPHS1, MAFB, PDSS2, SGPL1, INF2, DLC1, TRPC6, EMP2, XPO5, CD151, KANK2, SMARCAL1, CRB2, OSGEP, MYO1E, NUP107, PLCE1, NUP93, DDX53, EXT1, ARHGDIA, NPHS2, MAGI2, SCARB2, WDR73, ANLN, NUP205, ACTN4, DGKE, ANKFY1, WT1, COQ2

Column: 467_2023_Article_6046.nxml-Table_2-Gene
Genes (25): GLA, FAT4, FAT1, MEFV, LMX1B, FN1, KANK1, CLCN5, WDR19, NPHP4, CTNS, MMACHC, AGXT, COL4A4, OCRL, CUBN, CFH, LAMB2, COL4A5, NEU1, LRP2, COL4A3, LCAT, LMNA, ZMPSTE24
